Source: Rummagene, which extracts columns of genes from supplementary tables. Genes are given as human symbols even where the study used another organism, and not in the table's order.

Genes (6): AKR1B10 GAPDH GCLC HMOX1 KEAP1 NQO1
Column: antioxidants-11-00114.nxml--Accession_No
Caption: was normalized by that of GAPDH. The sequence of RT-PCR primers are listed in **Table 1**  List of real-time PCR primersNM_027088KEAP1HMOX1NRF2GAPDHNM_002133NQO1GCLCAKR1B10

Paper: PMC8773298
